Paper: PMC12363617
Source: Rummagene, which extracts columns of genes from supplementary tables. Genes are given as human symbols even where the study used another organism, and not in the table's order.

Column: ANIE-64-e202506701-s001.pdf-29-Atom
Genes (12): BBS9, C12orf57, C2, C3, C4A, C5, C6, C7, C9, PLAC8, POLR3G, SUPT20H

Column: ANIE-64-e202506701-s001.pdf-29-Atom_1
Genes (9): C12orf57, C2, C3, C4A, C5, C6, C7, C9, SUPT20H

Column: ANIE-64-e202506701-s001.pdf-29-Atom_2
Genes (10): C12orf57, C2, C3, C4A, C5, C6, C7, C9, PLAC8, SUPT20H
